Paper: PMC12606128 (part 2 of 3)
Source: Rummagene, which extracts columns of genes from supplementary tables. Genes are given as human symbols even where the study used another organism, and not in the table's order.

Column: 41598_2025_22947_MOESM8_ESM.xlsx-Table_S1-Unnamed_2
Genes (1735): SETD2, CKAP2L, CHST14, MALSU1, CUL2, COXFA4, TRAM2, TM9SF2, SRP68, KXD1, CTSF, TBC1D10B, MRPL58, MFGE8, SIDT2, RPS25, PLCB4, MYBL2, TSPAN4, PSMG1, SEMA5A, ANAPC11, VAMP3, SLBP, RNF213, CCNA2, SAMTOR, PRKAR2A, SCAMP2, DKC1, DVL3, SMIM20, DDX19B, MRPS7, NT5E, NACA, PPIA, ASPH, CDK19, ZNF76, KATNB1, HSPA4, TMCO1, RPS2, PDCD2, PDXK, NFIC, DGKZ, NXN, ILKAP, ASPHD1, CCM2, MARS1, PPIF, AKR1B1, C1orf122, SRGAP1, YEATS4, RPL32, LTBP4, BDNF, RAB11FIP1, DKK1, FMNL2, TNRC6B, YWHAQ, COL6A3, TPD52L2, CHAF1B, ANXA2, CPNE7, UHRF1, NUDCD1, ZNF664, NOP56, ALKBH5, SMC3, TMEM138, TIMM9, FARP1, RPL24, MGAT5, SCD, DECR1, FLCN, BBC3, LRP8, NDUFC2, RRBP1, EIF3M, PDGFA, PIAS4, TOMM40, PSME2, PEA15, DCTN3, SUPT5H, STK36, HSF2, UQCRC2, CKAP2, VEGFB, RNF7, GOLGA4, PAPPA, ARHGDIB, CFAP20, RAB11FIP5, SH3PXD2A, GOLIM4, THRAP3, MAGOH, COQ3, JOSD1, ATP5F1A, PHAX, LDLRAP1, CYTH3, RBIS, SUSD6, TPM2, MORN2, MYO18A, PIM1, SDCBP, NUS1, CNN3, COL4A2, ADM, PCYOX1, CCDC80, FUS, ATXN10, DRG1, GYS1, LSM5, USP53, CEP170B, CLPTM1L, RLF, ISG20L2, PSMA3, OGFOD1, GLTP, HADH, STEAP1, CAPZB, EXOC3, CLEC11A, E2F4, MIS18BP1, TWF2, YRDC, FBXO22, LMNA, MIER1, NUDC, SRSF5, FST, RIC8A, ACTN1, HPS4, GXYLT2, SYMPK, GTF3A, YARS1, GIT2, WIPF1, BRD7, EEF1A1, YWHAZ, C1QBP, TP53I3, ETF1, CETN3, FXR1, ZNF785, ARRDC3, TCOF1, MAPK12, SEMA6D, RPL9, STARD3, POLR2C, TENT4B, ZDHHC9, COX7B, LAPTM4B, PFDN1, ALG2, PSMB9, FBN1, VIRMA, YIPF1, CTSC, ERGIC1, NOL7, CLSTN1, STRIP1, NIBAN2, NOP58, GNA12, NQO1, SCAP, IFT54, JUNB, SRSF11, UBASH3B, ERO1A, REXO4, REEP5, CDCA5, RPL13A, TXNDC17, SSRP1, AHCYL1, FBXW5, KDM5A, NAT14, DDX55, ZCCHC17, TCF12, CHMP2A, PPP3CA, LAPTM4A, KLHL36, MYO6, RNPEP, FAM43A, MAP7D1, GNB1, RPS11, COX6C, SURF2, FBXO46, RPS27L, TSPAN3, DENR, TUBB6, FADS2, HNRNPDL, FZD1, RGS10, CD99L2, DHX29, ATP6V1G1, VPS26C, TBC1D13, NUP93, KIAA0930, CAV2, CSNK2A2, CTSB, MEDAG, PDE4A, NFIA, GARIN2, PIK3C2A, NT5DC2, USP39, MRPL42, CBR1, EID2, PIP4K2C, IMMT, RPL18, RPS24, RPS27, RPL13, AHI1, IFT56, KCTD17, AK2, SURF6, RPL8, NDUFB6, POLR2K, SKI, LYPLAL1, QSOX1, MAP2K2, ZMPSTE24, NMNAT1, JDP2, KPNA6, MGST1, POLR2E, LCORL, UAP1, ZSWIM9, TPM1, YKT6, FAM53B, CBX3, CLIP3, COA1, GNAS, NUDT16L1, MSRB3, GSTP1, TMED5, SNRPA, REV1, XRCC5, CS, UPF1, LZTS1, RPGRIP1L, TBC1D20, UBTF, CAMSAP2, ZMYND11, UQCRC1, KLHL22, TIMM21, WASHC3, PTK7, RAB21, MSANTD3, PTPN23, DSTYK, DIAPH3, DGKD, PDLIM4, POLR1D, THG1L, ZNF608, CLDN12, SRP72, AP3B1, HSPB8, LRRFIP2, SREBF2, SPCS3, GOLGA2, ANGPT1, SOX9, SPOCD1, TM4SF1, TRA2A, ANO10, LTBP3, SMC2, GABARAPL1, PCOLCE, GNG11, CIRSR, THOC2, GNL2, RPL34, C5orf24, SCFD1, FKBP14, CMTM6, NBAS, MAVS, KLC1, PLEKHM2, MAF1, MGST3, HOXC6, SSH1, TRAPPC13, GIT1, DUSP23, CCDC90B, RIOK3, BASP1, RBFA, SNRPE, SNX33, TPT1, CCDC137, CREB3L1, NDUFA12, MAP3K3, DHFR, TGFBR2, GLRX2, NFX1, OAF, MYO10, ETS1, AURKB, SERBP1, FBRSL1, VPS8, AHNAK, BCAS4, PNMA1, INAFM1, DNAJC21, POLR1F, KIF20B, CALR, RNASEH2B, CXXC5, ZMYND19, LMAN2, RBM6, FYN, C1GALT1, GOSR1, R3HDM2, NFKBIA, PLS3, HSPA5, CD47, NRBP1, NEO1, HACD3, HARS2, KHSRP, SMAD3, CDK11B, CAVIN3, XPO6, SLC39A3, TXNDC9, RTL8A, SEZ6L2, PLEC, EIF4H, DEF8, RPL5, TPRKB, MAP2K3, HES1, MRPL57, NDUFB8, NDUFB11, BCS1L, ANXA6, VAPA, FBLN1, LYAR, GDI2, OLA1, UBE2J2, PRMT2, USP5, RPS12, EIF5B, LAMTOR1, ACADS, PSMD12, SETD7, ZNF395, TMEM126A, HMMR, CBY1, HOXB5, FXR2, MLF2, GNB2, NCKAP1, MORF4L1, BZW1, HSD17B12, CHLSN, TNK2, SOCS3, EIF3I, BBX, MTDH, GLIPR1, UQCC2, SPINDOC, ARPC1A, CTSD, GARS1, FKBP10, FHL2, POMT1, SLC35A5, PI4KA, MAGED1, BLTP1, PGM3, LSM3, CARD16, CDKN2C, ITGB1BP1, FURIN, NPC2, IRAG1, CHCHD2, HELZ2, KEAP1, MFAP1, ARMC1, P4HA1, ZNF839, MRC2, SLC25A5, COA3, DEPP1, MRPL32, TUBB2A, JUP, EIF4G2, STIM1, BORCS8, FEN1, SMPD1, SOAT1, DPP9, RPUSD1, NAP1L4, CASP4, ZNF316, P3H3, ATP5ME, TMED9, TOMM20, UBE2Q1, ABCC3, CLSPN, CNPY4, TXNL1, LCE3D, LGALS3, INTU, SREBF1, NDUFS5, NEXN, HNRNPF, ENY2, H1-10, IL13RA2, PTGR1, GANAB, APP, UPF2, NQO2, EEF1E1, PALLD, SSBP1, HPRT1, ZBTB20, KIFBP, COL7A1, HMCES, ATP6V1C1, RGS2, SLC25A37, HDLBP, GNA13, NDUFS8, MXRA8, KTN1, DNAJC2, SLC66A1, GLA, TMX1, SLIRP, CRLF1, PARK7, TAGLN2, USP40, MED19, G0S2, HSPE1, IER3IP1, BCL2L2, UBTD1, ZNF106, USP22, SERPINH1, RPL3, CAP1, HOOK3, NFIX, AP3D1, COX4I1, ATP5PF, MYL9, RAD51AP1, SRSF7, FZD2, SH3PXD2B, TRIP11, CLIC4, HERC4, RLIG1, ZNF469, MSH3, PPP1R12A, EMC7, SCCPDH, GLRX3, ADAM15, ARSK, GAK, RPS3A, MRPL28, EPHB4, NELFA, WBP2, BCL2L12, TIMP3, ITPRIPL2, BUD13, TSPAN9, SMIM29, UBE2Z, KCTD2, THOC7, MICU2, AAMP, ALG11, STX7, RBM25, ATG3, CDC25B, BCL3, RALGPS2, FBXL20, ZNHIT1, PHIP, DHCR24, DDX18, LHFPL2, CASP2, PCSK7, DEK, ELK1, UTP20, ULK3, SPRED2, PRPF4, GNPDA1, DNAJC15, SIRT6, CDV3, NPM1, VKORC1L1, OARD1, RPE, RPL4, SPC24, CDC16, TPX2, NDFIP1, ELOC, ISY1, CCDC88A, EIF5A2, ATP6V0A1, AP5Z1, ATG2A, SLF1, OSBPL8, IGFBP3, SNRNP200, ATP6V1D, DHCR7, HOXB7, COX7C, PAICS, RBBP6, SERPINE1, TIMM44, RPL35, GARRE1, CWC27, FASN, RPL14, RALA, PITRM1, PSMA7, RPS19BP1, PRKAB2, SEC31A, SRP19, CBX6, TTC1, SEM1, NEK6, MAP2K7, EIF3E, OXR1, MEN1, SIPA1L1, RHOA, MAP3K7, WIPI2, CWF19L2, ADK, ARHGEF17, DAZAP1, CHCHD1, SNX18, RAE1, APEX1, ASPM, FKBP3, INCENP, CDC37, UBE2H, EPN2, SUMO1, PPIG, SMC4, MMP14, MAP1B, RTL5, DSP, MCUR1, BTF3, LTAP1, PLXND1, GATAD1, HS6ST1, NDUFS4, SDHB, GPC1, RPL36AL, PLEKHA1, GMNN, MAPKAPK2, NF1, EBP, QARS1, ELN, PCED1A, RPS21, RPS26, ETFA, PCCB, SHROOM3, CTHRC1, ATF2, EID1, DDIAS, NPM3, POLE4, CFL2, BRD3, NCEH1, CTDSP1, BAG6, RTKN, PIP5K1A, ARL6IP1, SUMO3, METAP2, ANKRD12, SLC66A2, CNOT7, CCAR1, KDM3B, DCTN5, SETDB1, RPS20, OAZ2, TBC1D23, FIBIN, CISD1, HMGN3, NDC80, BRD4, WSB1, CKS2, TFPI2, LIMA1, GRHPR, CFLAR, MTCH2, SUMO2, PPP1R15A, MMP1, GRN, SDC4, ATP1A1, NAP1L1, KDM4B, ITGB3BP, CTR9, PHC3, CALM1, GPR37, ELF2, CREG1, COX6A1, MICOS13, NDFIP2, TTI1, IFI16, GOLGA3, EMILIN1, UQCR10, FOXC1, RPL15, HNRNPK, CCT6A, ECI2, POGZ, NEFM, DYNLL1, GNPAT, MRPL36, HAGH, ANKRD26, LAMP2, PSMC2, SMC6, PRPF6, SLC38A10, SWI5, CETN2, KLHL9, FKBP1A, UBXN2B, TMEM126B, MNS1, PSMD10, ATG16L2, MEA1, ATF5, ZNF703, RPS15A, RPSA2, CNST, NUDCD2, SET, ACADVL, NCSTN, IPO7, COPS4, SLFN5, ARL2, NPTX1, PSMA1, BRD2, ARHGAP33, RPL21, MEIS3, MACF1, PLEKHA4, PLBD2, SELENOW, WFS1, NUDT15, ZNF592, RNF121, AP2B1, SPCS1, LMO4, BANP, CDC25C, ERGIC3, RBM43, GUF1, ZDHHC8, THAP12, COTL1, CREBZF, TMEM9B, KPNA2, JMJD8, RWDD1, GTF3C6, BOD1L1, SPDL1, ZMIZ1, TSC22D3, ZC3H18, RHNO1, PARP3, FOXK1, GDI1, PRMT1, MANF, AP1B1, PLK1, ZDHHC14, CMSS1, EIF4EBP1, NAA15, PGRMC1, ERCC1, EIF4G1, TRIM8, ZNF768, MRGBP, NUCKS1, SNAPC2, STC2, UROD, LDLR, PRRC2B, NAT10, GADD45B, MAP2K1, TJAP1, UBB, EPS15, CD4, PDE7A, RPA3, RPL22L1, HMGA1, RPL12, ACSL3, KIF5B, LTO1, MAP3K20, JUN, KLHL21, PGP, SLX9, IER5L, EIF2AK4, PSMC1, PPP1CC, INPPL1, SGO2, COMMD7, EXOC2, BTG3, NCAPG2, MARCKSL1, NCDN, ANXA4, CYB5R3, FOSL1, STRAP, VDAC2, SPAG7, CEPT1, TRAPPC2L, FOXK2, TMSB4X, TLE4, DVL1, NFAT5, H2AZ2, MAP3K13, ARMCX1, IK, SEC11C, TRIB2, BANF1, MED27, COLGALT1, FMC1, SRSF2, AMZ2, ZEB1, TOPBP1, KCTD7, ARMC5, NSRP1, ADAMTS6, P3H1, RSBN1L, CSTF2T, NPEPPS, USP15, ADGRL4, CCDC34, CENPW, TIMM8A, MCM3, MXD4, CCDC59, C14orf119, AHNAK2, RFX1, OAZ1, TBX3, HSPB1, TXNL4A, MRPL18, CCNB1, MARK2, SRP9, CCP110, PPP3R1, TNFRSF21, NRP1, DCN, NAA16, TPI1, CYRIB, CALD1, VRK3, HSP90AA1, PSENEN, ZYG11B, MBD3, DLG4, BOP1, FNDC3A, ETV5, ARHGAP1, OCIAD2, SERINC2, AP1G1, ARLN, POP7, ASH1L, ARL16, PTPN1, MPHOSPH10, MRFAP1L2, MDK, BTBD3, COX19, TXNIP, GHITM, SPTBN1, CCT2, MTMR3, SPON2, GIGYF2, NEK1, CNBP, SDF2L1, ADIPOR1, DNAAF10, RPP30, OSBPL1A, OXTR, CDK10, LPAR1, ATP5F1E, DPY30, NDUFAF2, DMAC1, CAB39, GSPT1, BAZ1A, DDX5, MARCHF7, XRN2, MGRN1, RANGAP1, TENT2, RBM14, RPL37, SH3GL1, GEMIN6, MYH9, CCNL2, USF2, PGK1, ARSJ, CDCA2, CENPE, CRLF3, TMEM63B, CHN1, SOD1, ST6GALNAC4, WDR77, SLC25A3, ELAC2, CDT1, PEAK1, NDUFC1, UPF3B, RPS9, OSBPL5, NDUFA6, COPS6, GDF15, BTG1, PEG10, TLE3, AHSA1, KIF23, CUEDC1, RTCA, TOX2, RPS23, BID, BCCIP, ZNF503, FAM204A, DDX41, TMEM35A, SNRPF, RC3H1, COX5A, COPS5, TMEM70, PTPN14, ZNF445, JARID2, DPY19L1, TMEM203, CHAC1, MFSD2B, PSMA4, CSPG4, ATG5, EHD1, CNOT11, LARP6, COL5A1, LRRC47, RPS18, FRMD8, GLO1, TBCK, RDX, TMEM8B, RAD23B, CCND1, KIF1C, AKT2, S1PR2, STRADB, HDDC2, PPP1CB, FAM171A2, MXRA5, SERP1, TMEM50A, TIMM8B, NKAP, SLC7A5, NRAS, CAVIN2, TACC3, DHX36, PTP4A2, C5orf22, TMEM167A, MSRB2, COX17, ZNF512B, PDGFRA, TCERG1, RPS13, SMARCD2, EML2, AK5, TCF25, SH3BGRL3, ZNRD2, OSGIN2, MLLT1, ELL2, RPL31, NOAZFP, PDIA6, PSMG2, DDOST, MIEN1, RPS6KA2, THRA, SCYL2, TAMALIN, POLR2L, SF3B6, TMEM120B, CYGB, UBE2E2, PCF11, SQSTM1, BTBD2, MYADM, PNRC2, PSMD2, SNRNP27, PEPD, HM13, ECE1, GLRX, EIF1AX, CLUH, RPL27, TOP1, ZNF148, PKDCC, RPL6, USP32, ANXA5, S100A4, PIGT, SLC16A3, CES2, CSE1L, CSDE1, NUCB1, RPL38, CUL4B, FRG1, RPSA, PLEKHO1, ETS2, MAD2L1, PRP4K, MOCS2, TAF1D, TERF1, EXOSC3, WBP4, FH, EIF3H, PSMC3, B4GALT2, GSR, NUDT5, CERCAM, PSMA5, SS18L2, ANXA1, GAS2L3, ATP5MK, MVB12A, TTYH3, MCMBP, TCEAL8, SRPRA, PURA, RPF2, NCK2, NR2F1, RNF11, GID8, TRAPPC3, MKKS, IST1, UGP2, RABGAP1, POP4, RBM4, SIL1, PPM1M, MARCHF5, FERMT1, RPS6KA4, OBI1, COPS9, HOXB4, SNAP25, MRPL52, ZNF83, PRDX3, QSER1, MRPL50, SLC38A6, MRPL20, CD164, CELF1, MAP9, SYNPO, SNRPD2, NME4, EBNA1BP2, ITGAE, PIM3, FBXO28, PRIM2, H4C3, FGF2, PSMD3, TMEM129, S1PR3, KDM2A, NUCB2, DNAJC16, FAM120A, SLC33A2, ATP5F1B, CDC34, R3HDM4, S100A11, SDC3, SSR2, PDIA3, UXT, CCDC71, CTNNA1, HEXB, CANX, RAB32, CHMP7, TMEM134, KMT5A, TM2D1, VEZT, CHID1, TOPORS, DCAF13, ATXN2L, SERF2, ORC6, GBE1, RAB5B, SMIM26, KDELR1, PACSIN2, CDC42EP3, SUCLA2, HADHB, SLU7, IKBIP, CMTR1, CD44, NKAPD1, FEM1C, ACAA2, SBNO1, RPS14, CTNNAL1, NDST1, APH1A, DPM3, NECAP1, CDK5, MZT1, ZNF335, ABCF1, LAMP1, CABIN1, MRPS6, TIMM17A, SPTLC1, PLXNB2, RPL36, PSMD13, VGLL4, RPL29, SMAP2, SGIP1, FAM89A, RCN1, CHPF2, UQCRB, CCNH, RHOT2, SOCS1, CHRAC1, PCNA, TOP2A, CIP2A, TM2D2, UBA52, TTC7A, SUCLG2, RBMX, NDUFB2, SYNGR2, FKBP4, TSLIG1, COL6A1, GPAA1, COA6, HDAC7, NEURL1B, PWWP3A, PER1, WDR76, C22orf39, COX7A2, SETD5, PPP1R10, SARAF, ZDHHC6, TMEM230, VASP, RPS7, STAT2, ATP5PD, AMDHD2, ZFP36L1, ING3, TUBA1A, VCL, TGFB1I1, KLHL17, ARF6, VIM, HOMER3, FBXO32, EVI5L, C12orf57, PLAC9, ALDH1B1, RBMS3, LTBP2, VEGFC, CLMP, SRP54, TIMM13, CCT8, SH3BP5L, RPL11, PSAP, RPS8, ISCA1, UFD1, MXI1, RSF1, TMSB10, ACTG1, RACK1, CNN1, C1D, TUBB4B, UBR4, TMEM250, RAB34, CCDC50, SYNJ2, TMEM120A, MRS2, PAFAH1B1, EIF2AK3, URI1, PHETA1, EEF1B2, ACP1, GLB1, TACC1, NDUFB9, RPL7A, USP7, RBM15B, OCRL, LIN7C, ALG14, BORCS6, NEDD1, FLNA, STAMBPL1, MRFAP1L1, MAP4K5, TFG, NSD3, TMEM258, RPL23, IGFBP2, LMNB1, DENND4B, PPDPF, RSL1D1, RACGAP1, CAVIN1, NDUFB4, NDUFB3, NDUFA1, VPS29, RPL27A, ZNF358, NDUFB7, MCL1, DEDD2, SUB1, DAB2, HMGN1, ESD, TENT5A, RNF115, MCM8, KIAA2013, NHERF2, DAB2IP, CCDC18, THAP11, PPA1, ASF1A, P4HB, UBE2R2, TBX2, CFAP36, ABL1, VOPP1, ARNT, SRPK2, RFNG, ZBTB35, HSPA8, CYCS, RPL10, WDR90, PRPF40A, TOGARAM1, EPRS1, CCNG1, ROCK1, MAPK3, RAB14, RTRAF, MCFD2, TNPO2, SHISA4, CEP55, USB1, NDUFB10, EIF3F, NOL8, ACP2, ADAM10, UQCRH, F3, POLR3D, SERPING1, SEC62, RPL19, RPL23A, BABAM1, COPB2, FRMD6, BPNT1, CYP1B1, NEGR1, RPL30, STOML2, GLG1, SACM1L, HIPK2, NOPCHAP1, MAP7D3, DNM2, SNRK, CDKN3, MOV10, FBRS, MRPL51, MAX, TANK, CAPN2, CACYBP, PDHA1, ARL4C, CHD3, MYCBP, CRABP2, LRP10, IL4R, TXN, BRD3OS, PSMD6, HECTD4, POMT2, PIN1, RIOX1, SELENOF, EZH1, SLTM, ATAD3A, KGD4, SLC25A46, LONP2, ECHDC2, CNPY2, RAB12, LAMTOR5, FAM216A, SRPK1, PIGS, OXSR1, DPYSL3, NCBP2, CHMP4B, CHP1, MRPL17, TMEM150A, GYG1, PNISR, HACD1, GNG12, PSMF1, NOP53, SSR3, ZDHHC2, MFSD1, TUSC3, RAD51C, CD82, ESF1, ARID4A, MRPS15, HTATSF1, ARIH2, EDEM3, SBF1, IPO13, PSMD1, MICA, LAMC1, SGCE, HEBP2, RPS5, AIMP1, CNIH1, DDHD1, NSA2, DBN1, ACIN1, TMTC3, YTHDF3, SERPINB2, OGFR, PBX3, TBL1X, RPL28, EDEM2, COL8A1, AKAP12, UBR5, OXCT1, SFRP1, NCOR1, HNRNPD, DFFB, RPL35A, ZWILCH, DNAJC13, RAB1A, TAF1, RPS3, DYNLL2, FPGS, ATP5MF, SPG21, CCT4, MARCKS, MCCC2, UNC45A, DNMBP, CBL, ABI1, PDHB, PARP4, STX3, ARFRP1, AK1, YWHAH, PEX2, VCP, ACTB, RRM2, PDCD5, PTPN13, HNRNPUL2, FASTK, UBN1, NALF1, GTF2F2, PHLDA3, SPOP, GTF3C1, SGCB, ZNF865, KLHL42, DDX46, FHOD1, LSM6, HCFC1, EPHB2, RGS20, UHMK1, MAP1A, ARHGAP10, NEMF, SNX7, F8A1, VPS41, MAP1LC3A, SREK1IP1, ERF, DLD, DTX3L, SLC26A2, ACAN, NAV1, NANS, FUBP3, PTCD1, CCN3, AKT1S1, ALAD, ZNF428, DDX39A, RTN4, SLK, BRIX1, PSMC5, RALBP1, SMAP1, SLC8A1, ORC3, LRRC17, S100A10, MRPL3, VAC14, KAZN, DDA1, GALC, FOCAD, HECTD3, GRINA, CARS2, CDK2, GPX8, PFKFB3, SGO1, CSNK1G1, ABCE1, ATP6V0A2, PDPR, ZNF524, FGFR1, DTX3, PPP2R2D, CSNK1E, TTC3, ARFGAP3, MTERF3, CD63, TMEM141, GTF2A2, NME1, SCRN1, ATP1B3, RPL7, TPCN2, RPL26, CYB5A, MCTS1, LYNX1, RPS29, DDB2, PITX1, UCHL3, CD276, TXNRD1, TNPO1

Column: 41598_2025_22947_MOESM8_ESM.xlsx-Table_S1-Unnamed_3
Genes (1744): GNG12, SMAP2, S100A4, EPN2, GTF2F2, AP3B1, NAV1, RBFA, DDX5, MT-CYB, NFIA, UROD, SETD2, DHX36, DNAAF10, TXNIP, TAMALIN, EID1, MFSD2B, NUDT16L1, CTSF, GNPAT, ATXN10, NEXN, OSBPL8, RGS20, TSPAN4, RAD23B, IMMT, ITGB3BP, ATP5PD, ORC3, EBNA1BP2, BID, SERPINH1, SEMA5A, ADIPOR1, NUDT5, OBI1, NDUFA6, DPM3, MACF1, THAP12, CNOT7, TANK, HARS2, PIGT, OSBPL1A, GNA13, GBE1, PTPN14, FST, SREK1IP1, NALF1, GAS2L3, KDM2A, GOLGA2, TGFBR2, ZDHHC8, PTCD1, PPP1R15A, MAP3K20, NDUFS5, RPS5, CKAP2, RNF213, SREBF1, ZWILCH, MYADM, LAPTM4A, MRPL52, C12orf57, ATG3, RPL23A, PFDN1, AKT1S1, RABGAP1, HOOK3, MRPL57, F8A1, EIF3E, RPSA, DSP, ARF6, SHROOM3, TTI1, NEFM, JARID2, USP40, SLC25A5, NKAPD1, AP1B1, ZDHHC9, MEDAG, EPHB2, CHMP2A, PSMG2, PIAS4, UBASH3B, BRD7, SBF1, RIC8A, SYNPO, ALDH1B1, HSD17B12, ANAPC11, HSPA4, LIMA1, HMMR, EXOC3, PCED1A, NRBP1, PTK7, NFIX, INTU, DEK, ATP6V1G1, IST1, UQCR10, SPAG7, CRABP2, GABARAPL1, FLCN, SNAPC2, SS18L2, RCN1, REV1, MOV10, NDUFB11, CYB5A, SMIM26, JUN, RDX, CNPY4, RPS25, PHAX, MICU2, ARL6IP1, VGLL4, RSF1, SETD5, ERCC1, LDLRAP1, SSRP1, WFS1, SLC39A3, NBAS, UHMK1, DEF8, MCFD2, TMEM258, TBC1D10B, IFI16, CCNH, SFRP1, PRRC2B, CELF1, SLX9, GLRX2, CTSB, TNPO2, CUEDC1, TMEM126A, CDK11B, DLG4, SNX33, COL6A3, RPL30, SMC3, FOXK2, POLE4, ERGIC1, AP2B1, PLAC9, UFD1, CAPZB, TCOF1, RPSA2, BUD13, TAF1, EDEM3, NUDC, MAP3K13, DECR1, POLR2E, CAB39, MFAP1, TBX3, TPRKB, MAD2L1, TOX2, EIF2AK4, ZNF83, CAVIN2, DDX39A, UPF2, RNF11, NOPCHAP1, UHRF1, ZNF785, SUPT5H, FUS, KTN1, TTYH3, SERF2, INPPL1, CABIN1, NUDCD2, NPC2, CDC37, FHOD1, RNPEP, MAP2K3, GHITM, ATP5MF, CEP55, HOXB5, KDM4B, IGFBP2, MYO10, ELL2, ZNF608, RPS23, RTN4, BTBD3, ZNHIT1, ATP5MK, PSMA4, ETF1, NDUFB8, LRRFIP2, GRN, RPL13, UBE2Q1, VAC14, DSTYK, FBXW5, CKS2, TUBA1A, ARL16, SGCB, MYO18A, PLK1, CAP1, ACP2, USP39, PLEKHA4, GIT2, CARS2, LRP8, PSENEN, CNST, YARS1, PIM1, NDUFB4, RAB21, EML2, MAPKAPK2, BRD2, CDC25C, ARL2, HSPA5, TTC7A, NEURL1B, CLEC11A, OSBPL5, BRIX1, SLC38A6, PIP5K1A, CTHRC1, UAP1, SERINC2, ACTN1, FBXL20, BAZ1A, COX7A2, CSNK2A2, CFAP36, CUL4B, SUCLA2, RIOX1, DRG1, GLRX, NUDCD1, NDC80, TBX2, NFX1, STAT2, GPX8, RPS27, CLIC4, RAE1, PSMB9, NDUFB3, AKAP12, ETS2, SIDT2, NME4, RLIG1, MOCS2, PARP4, NFIC, RPL23, POMT1, CKAP2L, RPS6KA4, HNRNPF, SNRPE, COMMD7, DPY30, SLC25A3, UCHL3, ESD, TPD52L2, TRAPPC2L, CYB5R3, PRMT1, CHLSN, RAB34, SYMPK, SOX9, VCL, ALG2, SMIM29, EIF5B, ADAMTS6, RPS20, SDF2L1, ASPHD1, NDUFB10, CNN3, ROCK1, MZT1, PEA15, CALM1, HSPB1, ACTB, UQCRH, TTC1, CHN1, PCYOX1, OCIAD2, CDK19, MICA, OXSR1, SSR2, COL4A2, ZMYND11, EIF4G1, JMJD8, ARID4A, CSPG4, MRPL50, SH3BP5L, THOC2, STEAP1, MBD3, TPM1, SYNJ2, SOCS3, ZNF703, USP32, WIPI2, SMC6, SEZ6L2, SSH1, HPRT1, DDOST, PSMC5, EPHB4, PRPF6, EIF4G2, COPS9, NDUFB7, MGRN1, MCCC2, UBTD1, SDCBP, SRSF5, BOD1L1, EIF3H, YWHAQ, GTF3A, GEMIN6, COPB2, PLXND1, FMNL2, IK, FBRS, DENR, TMSB10, UBN1, ISG20L2, THG1L, DEPP1, CBX3, BCL2L12, MSRB3, HNRNPD, PEPD, CCP110, MYCBP, CD4, RPL9, RPE, NCDN, GARIN2, R3HDM4, NCAPG2, CCNL2, HECTD4, CALD1, EZH1, NEMF, PFKFB3, CNBP, SUCLG2, MARCHF7, TMED9, MAP7D1, NQO2, MEIS3, MLLT1, RPL4, CHCHD1, JOSD1, TXNDC9, TCEAL8, EIF5A2, ARHGAP1, MFGE8, MAP1B, PDCD5, TAGLN2, PRMT2, KLHL36, RPL14, DNMBP, TMSB4X, PARK7, MARK2, HNRNPDL, PPM1M, ZNF445, SLBP, CHAF1B, IKBIP, DPY19L1, GXYLT2, SPINDOC, CLDN12, EXOC2, PDE4A, MSH3, PPDPF, HEBP2, LTAP1, ARMCX1, CDCA5, WASHC3, SEC31A, TRAPPC3, TLE3, TMEM126B, MED19, MCTS1, PSMA7, NR2F1, AHCYL1, UBXN2B, ZNF106, MRGBP, CHP1, MARCKS, HACD1, QSER1, BAG6, RNASEH2B, FNDC3A, RPL27, MYBL2, NUCB2, UPF1, IL4R, ZNF592, WIPF1, ITPRIPL2, CTSD, KIAA2013, KCTD17, DYNLL2, THAP11, EIF2AK3, RPS3, PDIA3, FAM204A, RALA, MORF4L1, MVB12A, STIM1, DCTN5, BANP, MAPK12, ISCA1, PCNA, CNPY2, NFKBIA, IFT54, CTNNA1, MCMBP, HSPB8, CYCS, KDELR1, NANS, ARFGAP3, RANGAP1, JDP2, P4HB, CCM2, SOCS1, ZNF865, COX6A1, SRPK2, NDFIP1, ARIH2, VDAC2, GNB2, NDUFS4, NOL8, DCTN3, DNAJC13, SCAMP2, PRP4K, SERBP1, CDK2, CCT8, SLC7A5, SERPINE1, RTKN, SUMO1, MXD4, SLC26A2, NSA2, LYNX1, KMT5A, TMEM8B, SERPING1, OXTR, PDCD2, CCND1, TMEM50A, BTF3, REXO4, TAF1D, CASP4, CBL, CASP2, AHNAK, EEF1E1, PLEKHA1, IRAG1, DGKD, POMT2, ADM, SELENOW, RSBN1L, TRAM2, KIAA0930, NDUFC1, PIN1, OARD1, TERF1, DDX18, SRPRA, LIN7C, PSAP, RTL5, TBC1D13, ACADVL, PSMC1, H4C3, COA1, SPG21, ARRDC3, NUCB1, ANKRD12, NAP1L4, EPRS1, RBM25, SPTLC1, SYNGR2, DFFB, MMP1, CCT6A, TM4SF1, AHSA1, MCUR1, PDGFA, ETV5, FLNA, PPIA, SF3B6, RPS24, SCFD1, TIMM44, COLGALT1, CRLF1, KEAP1, FBN1, CS, MAP3K3, TMEM70, PI4KA, MARCHF5, TTC3, MAP3K7, EIF4H, SUB1, SETDB1, DPP9, NT5DC2, PSMD2, ACAA2, MAPK3, ZMIZ1, SLC25A46, RPS21, USP5, SLK, NCEH1, GNA12, LMNB1, TMX1, POGZ, IER3IP1, CCNG1, TMTC3, GALC, DBN1, MYL9, TJAP1, INAFM1, FZD1, ZNF316, RPL7A, HSPE1, TMEM141, MRPS15, ATP5ME, PHETA1, EXOSC3, USP22, DENND4B, FADS2, HAGH, PCF11, PSME2, SPOP, ZSWIM9, PDHB, AIMP1, NDUFA1, BCCIP, RAB32, ADAM15, RBMX, MRFAP1L1, ZNF335, PCSK7, FOSL1, GANAB, UQCRC2, P4HA1, TPM2, CDC42EP3, PALLD, MRPL20, ZBTB35, ULK3, CDC25B, SURF6, MED27, UBR4, CCDC34, HECTD3, MAVS, PLEKHO1, DHFR, CES2, LAMC1, VPS29, SNRNP200, CBX6, RPS9, NUDT15, HADHB, ACTG1, RPS26, ILKAP, HDAC7, CRLF3, FXR1, SLU7, GAK, RC3H1, ARFRP1, SRP19, CSNK1E, SLC16A3, STRAP, CD47, PURA, SEC11C, RPS19BP1, CYTH3, NKAP, VEGFC, GMNN, SDC4, SLF1, SNRPF, NF1, TCF12, MORN2, VPS26C, RPL28, KATNB1, HCFC1, SPCS3, FXR2, RPS14, POLR1D, COX17, ABL1, PGK1, STC2, POLR2L, CCT4, LAMTOR1, PPP3R1, MAP4K5, ARHGEF17, TPCN2, BPNT1, RPL35A, SMIM20, WBP2, RHOT2, ATP6V1C1, ABI1, ITGB1BP1, TBC1D20, HES1, MNS1, SGO1, LSM5, DVL1, TIMM8A, MT-CO2, CCN3, SMC2, ATG5, ELK1, ZNF76, CFL2, HNRNPUL2, TM2D2, CLIP3, LCORL, CDV3, PITX1, APEX1, SIPA1L1, RPL11, NELFA, ABCE1, GADD45B, FKBP1A, AK2, RRBP1, CDKN3, COX7C, ADGRL4, CD63, CTSC, CBR1, PSMA1, SRSF7, GSTP1, POP4, AKR1B1, CREG1, SRP54, SCCPDH, BANF1, DDB2, NDUFB6, CD99L2, TMEM63B, COL6A1, SCD, VCP, TIMM17A, SNRPD2, CARD16, GID8, STK36, CNIH1, SLC38A10, HMGN3, CWC27, ASH1L, FZD2, SRP72, EDEM2, DCAF13, FURIN, DDX19B, SLIRP, PGM3, S1PR3, NOL7, FGF2, GLA, PITRM1, KIF5B, TRIM8, GLO1, ST6GALNAC4, GNAS, ARSK, BLTP1, CCDC50, CUL2, PRPF4, ING3, KIF1C, LDLR, MRPL3, RPL13A, DTX3L, SLC35A5, NHERF2, PSMA3, RRM2, KIFBP, PHC3, NUS1, TRAPPC13, KCTD7, DEDD2, RBM43, LTBP3, GOLIM4, FKBP4, MRPL36, MSANTD3, PDE7A, MGST1, LTBP4, UGP2, EHD1, TNFRSF21, PWWP3A, SLC8A1, RPL18, TSPAN9, VOPP1, MSRB2, TBL1X, RBM6, YWHAH, RPL31, ZFP36L1, THRAP3, FHL2, UBE2Z, RBM4, RPS6KA2, BTG1, B4GALT2, RNF7, FBXO32, CTNNAL1, TMEM167A, CETN2, ATP5F1E, PIGS, FASTK, GLIPR1, FIBIN, TMEM9B, GPAA1, NDUFB9, ANXA5, EIF1AX, CYGB, TOP1, PSMD12, SLFN5, MTCH2, ASPH, LYAR, MT-ATP6, KPNA6, ETFA, YRDC, HIPK2, TCERG1, RPL24, C5orf24, RPS8, SRPK1, SMAP1, TENT4B, CHAC1, C22orf39, BRD3, TMEM120B, PSMA5, PPIF, PDXK, PSMC2, NSD3, RPL12, HADH, PPP1CB, TACC1, MAGOH, GLTP, ZNF428, PRKAB2, FAM43A, MRPL42, SETD7, SURF2, GNPDA1, PPIG, MIS18BP1, HOXB4, RPL29, EMILIN1, RBM14, EMC7, C14orf119, CMTR1, FKBP10, CHID1, MIEN1, KLHL21, RPL6, MTERF3, MAP7D3, MAP2K7, ECI2, MRPL51, ZDHHC14, RPL22L1, CMSS1, CHPF2, MKKS, MRPL17, SSR3, RPS13, TOMM40, LHFPL2, PDGFRA, CLSTN1, HSPA8, ISY1, CCDC59, AHNAK2, CEPT1, FH, RPA3, TACC3, GNL2, NDUFAF2, MGST3, COQ3, FKBP3, ATF2, HMCES, ARHGAP33, UBE2H, ADAM10, RWDD1, PLXNB2, PBX3, HMGN1, DAZAP1, UXT, S100A11, VAPA, COA6, LAPTM4B, LSM3, SACM1L, LMAN2, TBCK, LAMP2, HSF2, ATP5F1B, CSE1L, STX7, TLE4, TUBB4B, ORC6, SPC24, RAD51C, BRD4, SUMO3, LMNA, AP3D1, FPGS, XRCC5, OAZ1, TMEM120A, RPL15, ECHDC2, COL7A1, CYRIB, MANF, TNRC6B, RPF2, NFAT5, TMEM203, NDUFS8, POLR3D, PEG10, TIMP3, CSDE1, MAP9, BRD3OS, PIM3, TIMM13, LTBP2, CETN3, NPEPPS, SCYL2, RSL1D1, SARAF, COX6C, FBRSL1, RPL27A, SIL1, SMC4, CERCAM, NPTX1, ERGIC3, STRADB, SEC62, ARHGAP10, TOGARAM1, DTX3, TXNL4A, SNRPA, RPS15A, FAM171A2, PAFAH1B1, OGFR, DHCR7, UQCC2, NCSTN, SNX7, ATP6V0A2, MRPL28, NAA15, NDUFB2, CDKN2C, FOXC1, MAP1LC3A, RPL36, HOXB7, GOSR1, MAX, CPNE7, ATG16L2, MRPL58, PPP1CC, ARSJ, IFT56, RPS3A, GRHPR, SELENOF, RBMS3, RPS2, H2AZ2, METAP2, RPL34, SLC25A37, F3, RAB5B, RPL26, MAP2K2, CALR, USB1, TFG, RPL3, RPL21, NOAZFP, SPOCD1, RACK1, EID2, ZNF469, ATP6V1D, PSMD6, COPS5, RIOK3, CNOT11, GUF1, TXNDC17, ZNF768, UBE2E2, CDT1, SREBF2, BCS1L, RPS29, UNC45A, RGS10, ZNF839, CCDC137, RBIS, CHMP4B, PCCB, CHRAC1, LSM6, GLB1, DGKZ, ZMPSTE24, ITGAE, TMEM138, COA3, TBC1D23, RLF, RAB1A, RPUSD1, TMCO1, IER5L, YKT6, ADK, DNM2, MAGED1, MFSD1, GPC1, FBXO28, FEN1, CCNB1, PIK3C2A, FBXO22, MRPL18, NEDD1, SOAT1, USP7, P3H3, ARMC5, PPP1R12A, NDFIP2, AP1G1, NOP58, ZNF503, CD276, EEF1B2, PNMA1, STRIP1, KIF20B, SRP68, SPCS1, SGO2, SMAD3, ACIN1, PCOLCE, ERO1A, ZDHHC2, CD44, RNF115, LCE3D, SQSTM1, ACSL3, KHSRP, UBTF, AAMP, GSR, FOCAD, STX3, HMGA1, RALBP1, CXXC5, ETS1, RPL36AL, DDHD1, S1PR2, COTL1, CCDC90B, TMEM35A, LONP2, FRMD8, SAMTOR, ELN, LAMTOR5, UPF3B, TRIB2, HDDC2, LRP10, USP15, TUSC3, NDUFA12, TXNL1, TRIP11, DNAJC2, OAF, CTDSP1, GOLGA4, VPS41, FAM174C, ARHGDIB, MRFAP1L2, ECE1, NQO1, COL5A1, DIAPH3, FAM53B, OGFOD1, DVL3, MT-ND3, VIRMA, PHIP, ABCC3, CCT2, KAZN, CREB3L1, POLR2K, PPP1R10, GIT1, NCOR1, RPL7, PSMG1, PNISR, DNAJC15, IGFBP3, BORCS8, CFAP20, HDLBP, CISD1, SWI5, GTF3C1, XRN2, PACSIN2, VEZT, GARRE1, MXRA8, CAV2, OLA1, NMNAT1, LARP6, ZDHHC6, DMAC1, NRP1, TOPBP1, PTPN1, R3HDM2, TMED5, ARL4C, GYS1, COX5A, CD82, ANKRD26, CWF19L2, PLEC, RHNO1, MRPS6, SPON2, FYN, SKI, ANXA1, SEMA6D, AMZ2, CCDC80, NXN, GLG1, CAMSAP2, MCM3, KLHL9, MICOS13, CTR9, THRA, TRA2A, POLR1F, TSC22D3, PAICS, ESF1, VPS8, TGFB1I1, DHCR24, ZNF524, WDR77, ATP1A1, PNRC2, HS6ST1, UBB, GPR37, SEM1, CLMP, CAVIN3, ZNF664, SRSF11, FGFR1, CIP2A, EPS15, NCBP2, FAM89A, RNF121, ATXN2L, KCTD2, SLC33A2, TOP2A, LMO4, C1orf122, PSMC3, OCRL, MGAT5, UBE2J2, CHD3, ATP5PF, ARMC1, RAD51AP1, HOXC6, NEO1, RAB11FIP1, PSMD1, DKK1, HERC4, PPA1, FBXO46, YIPF1, ZMYND19, DYNLL1, COX19, OXR1, SLC66A2, MLF2, NAT14, PIP4K2C, RACGAP1, CLUH, HNRNPK, CDC34, MARCKSL1, H1-10, PGRMC1, MMP14, ZC3H18, UBR5, ATG2A, MT-ND2, CFLAR, JUP, ALG14, NAT10, BDNF, ALG11, UBE2R2, RBM15B, TIMM9, GDF15, SPDL1, THOC7, CDK5, FOXK1, WBP4, LPAR1, GIGYF2, SNRK, PSMD3, NEGR1, TMEM230, RPL37, GTF3C6, NAA16, RPL8, OXCT1, VKORC1L1, HM13, MALSU1, GDI2, DDX55, GDI1, SDC3, FMC1, NPM1, PLCB4, HELZ2, PSMD13, YWHAZ, VRK3, PLBD2, CMTM6, DDIAS, SMARCD2, CHST14, RPGRIP1L, PAPPA, G0S2, DLD, PRKAR2A, CAVIN1, BABAM1, VASP, CCAR1, NDST1, NACA, ENY2, SET, ZNRD2, TPX2, GLRX3, STARD3, TP53I3, WSB1, ACADS, SH3GL1, ANGPT1, NRAS, PLEKHM2, CSTF2T, MRPS7, TOMM20, APH1A, RAB14, USF2, BORCS6, ELAC2, COX7B, GNG11, RPL19, CCDC88A, PDIA6, HPS4, EIF3I, SCRN1, NAP1L1, COX4I1, CYP1B1, KPNA2, PKDCC, NIBAN2, SNAP25, TMEM134, ZCCHC17, PRIM2, NOP56, BCAS4, TMEM150A, KXD1, MRC2, LRRC47, RPS11, IL13RA2, PGP, PEX2, TSPAN3, COPS4, RTRAF, ACAN, TMEM250, GYG1, HACD3, BBC3, MXI1, EEF1A1, GRINA, ELF2, SLTM, CAPN2, UBA52, SRP9, MARS1, TXNRD1, SBNO1, PDHA1, OAZ2, ZNF148, ASF1A, CDCA2, SNRNP27, QSOX1, KGD4, IPO13, CHCHD2, CCDC71, ALKBH5, RPS27L, RFX1, UQCRB, CAST, BTG3, ATF5, SGCE, HTATSF1, ANXA6, NPM3, FKBP14, RPS18, MAP1A, ATP1B3, BZW1, MAF1, LAMP1, SPTBN1, NT5E, CLPTM1L, AP5Z1, YTHDF3, COPS6, YEATS4, TMEM129, EIF3F, BASP1, KLHL42, AMDHD2, VEGFB, PSMF1, CENPE, FBLN1, PTP4A2, EVI5L, PTPN13, TNPO1, ERF, SGIP1, RHOA, NSRP1, SMPD1, MEN1, GNB1, PHLDA3, JUNB, PRDX3, MT-CO3, NCK2, AURKB, PER1, TOPORS, IPO7, TFPI2, DAB2IP, FEM1C, SHISA4, POP7, RBBP6, UTP20, RPL5, GATAD1, ZNF358, CDC16, DDA1, NECAP1, XPO6, TM9SF2, MAP2K1, ABCF1, ZNF512B, KDM3B, C1QBP, FRMD6, CLSPN, RPP30, CBY1, PDLIM4, DDX41, MT-ND1, CD164, DAB2, CDK10, TWF2, RPS7, UQCRC1, SH3PXD2B, FARP1, HOMER3, SERPINB2, ATP5F1A, ZBTB20, LRRC17, BTBD2, STOML2, ANXA4, KLHL17, AK5, CREBZF, RAB12, DUSP23, PTGR1, FAM216A, KLC1, MYO6, ASPM, MPHOSPH10, NUP93, TSLIG1, SUMO2, AK1, GARS1, MCM8, ZNF395, NME1, TENT5A, DDX46, FAM120A, TPI1, ATP6V0A1, DPYSL3, CENPW, TENT2, RPL32, CNN1, DHX29, MXRA5, KIF23, MTMR3, EIF4EBP1, COL8A1, C5orf22, FERMT1, FRG1, HSP90AA1, ATAD3A, PEAK1, LGALS3, USP53, C1D, SLC66A1, DNAJC21, MIER1, SNX18, ANXA2, STAMBPL1, MEA1, CANX, BBX, POLR2C, MTDH, MDK, CSNK1G1, SERP1, PDPR, RGS2, PTPN23, ZEB1, PSMD10, RAB11FIP5, SRGAP1, DKC1, WDR76, CEP170B, NDUFC2, RALGPS2, TIMM21, LTO1, TUBB6, MRPL32, RPL10, SSBP1, NUCKS1, TIMM8B, BOP1, VAMP3, CHMP7, SH3PXD2A, EIF3M, URI1, PARP3, ACP1, ARLN, PRPF40A, GSPT1, RPS12, MCL1, BCL3, RFNG, C1GALT1, MRS2, PLS3, TPT1, TCF25, SCAP, EBP, CCNA2, LZTS1, DCN, SDHB, KDM5A, MYH9, QARS1, REEP5, P3H1, NCKAP1, TNK2, SPRED2, ZYG11B, GOLGA3, HEXB, SIRT6, MT-ND4, TUBB2A, ELOC, CACYBP, KLHL22, PPP3CA, ALAD, RTCA, NEK6, AKT2, SH3BGRL3, PPP2R2D, FASN, TM2D1, E2F4, COXFA4, VIM, S100A10, APP, ARPC1A, FUBP3, RPL38, CCDC18, OSGIN2, WDR90, RPL35, NOP53, TXN, BCL2L2, INCENP, GTF2A2, SRSF2, SOD1, ARNT, LYPLAL1, NEK1, ANO10, RTL8A, SUSD6, DNAJC16, AHI1
